Source: Rummagene, which extracts columns of genes from supplementary tables. Genes are given as human symbols even where the study used another organism, and not in the table's order.

Genes (42): COL4A4, GP6, HSPG2, ITGA6, FN1, COL4A1, COL3A1, GP5, COL6A6, COL1A1, COL11A2, ITGA7, ITGA11, ITGA10, CD44, IBSP, COL5A2, COL6A3, COL11A1, COL4A2, COL6A1, DAG1, CD47, ITGA1, CHAD, COMP, GP9, ITGA4, HMMR, COL6A2, AGRN, COL5A1, COL1A2, COL5A3, ITGA5, GP1BA, ITGA2, ITGA3, COL4A6, CD36, ITGA2B, COL2A1
Column: DM2020-8816070.nxml--Gene
Caption: P < 0.05, which were enrolled in the establishment of the lasso regression model (**Table 2**)  Univariate analysis of the hazard ratio with 95% confidence interval of each geneITGA8ITGA9ITGAVITGB1ITGB3ITGB4ITGB5ITGB6ITGB7ITGB8LAMA1LAMA2LAMA3LAMA4LAMA5LAMB1LAMB2LAMB3LAMB4LAMC1LAMC2LAMC3RELNSDC1SDC2SDC3SDC4SPP1SV2ASV2BSV2CTHBS1THBS2THBS3THBS4TNCTNNTNRTNXBVTNVWF

Genes (41): LAMA5, LAMB4, ITGB1, LAMC3, ITGB3, ITGB4, LAMA2, TNXB, SPP1, ITGA9, SDC2, SV2B, ITGB5, SDC1, ITGAV, ITGB6, TNR, LAMC1, ITGA8, SDC4, THBS1, RELN, THBS2, LAMA3, ITGB7, ITGB8, THBS3, LAMA1, TNC, LAMC2, SV2A, LAMB3, LAMB1, VWF, TNN, SDC3, LAMB2, SV2C, LAMA4, VTN, THBS4
Column: DM2020-8816070.nxml--Gene_1

Paper: PMC7647771
